Paper: PMC11288612
Gene lists read by software from the paper's tables and supplementary files (Rummagene). Names were converted to human gene symbols, whatever the organism studied; row order is not kept.

Column: gox-12-e5977.nxml-Table_2-Gene
Genes (5): CD68, IL10, MMP3, MMP9, TNF
